Source: Rummagene, which extracts columns of genes from supplementary tables. Genes are given as human symbols even where the study used another organism, and not in the table's order.

Genes (6): TBP, FOSL2, ZFAND3, GHR, CEP63, PAQR6
Column: fonc-11-674933.nxml--Gene
Caption: genes for validation. The 5 genes were CEP63, FOSL2, GHR, PAQR6 and ZFAND3 ( **Table 3**)  Candidate genes selected from array CGH profiling for validationCEP63GHRPAQR6FOSL2ZFAND3TBP

Paper: PMC8141655
